Gene lists read by software from the paper's tables and supplementary files (Rummagene). Names were converted to human gene symbols, whatever the organism studied; row order is not kept.

Genes (83): GPR65, SPRY4, GAD1, NR5A1, CUX2, SH3GL1, BIN3, AGAP2, CPNE7, VSIG1, S100A16, HSPB6, CCDC47, ST3GAL3, KRTAP17-1, KLC2, MTHFR, NRN1, NXPH2, RAP2C, NCOR2, ENAH, CELSR1, ATP1B2, EPB41L5, ASAP1, LRRC8A, MAZ, NHLRC1, ORAI1, LITAF, RAP2A, ATP6V1G2, SF1, ARHGEF15, LPAR2, GSK3A, PLEKHB2, STMP1, PHF20L1, TNFAIP2, TMEM132E, RASL10B, ZFP3, PRKCB, MXD1, PLPP3, HAP1, L3MBTL3, SIDT2, TSPAN9, TSPAN18, SLC44A5, GABARAPL1, PPP1CC, PDE7B, NFATC2, CTBP1, TBC1D5, ELN, LIFR, FCHO1, PTGS2, NINJ1, PRRC2B, ARHGDIA, CD86, NUS1, TMEM145, LMOD3, UBE3A, SH3BGRL, PHF13, KIF1A, CDK1, BCL2L1, NSMCE1, DAG1, RBBP5, GEMIN4, AKT2, SLC25A22, AKR1C3
Column: srep33943-s1.xls-mir-184-hs-targets-pathways-Unnamed_1
Caption: Supplementary Table S1

Paper: PMC5036198
